Paper: PMC11045878 (part 1 of 2)
Source: Rummagene, which extracts columns of genes from supplementary tables. Genes are given as human symbols even where the study used another organism, and not in the table's order.

Column: mmc3.xlsx-genes-Astrocyte
Genes (1164): DLC1, SLC35F1, MYO1B, PRLR, SLC17A8, SEMA3G, AQP1, FAM111B, CLTA, SYT5, GLP2R, CYP1B1, PLOD2, CDH19, NDUFB11, GPR22, RPL19, EPDR1, ALDOA, ATP6V0D1, KLC1, TCEAL6, NRGN, CHRNA7, VDAC2, GBP2, GZMH, CDYL2, CRLF3, PMEPA1, GAPDH, SERPINA1, HSPA2, CDH22, ATP5MC3, NDUFA12, TMSB10, GRIP2, TUBA1B, PTHLH, ATP6V1B2, NKX2-1, UNC13C, CPLX3, MAP1A, RASL11B, KCNIP2, APOC1, NOS1, PIN1, UQCRH, MYCT1, FZD10, COL3A1, BAIAP2L1, GRIN2D, SLPI, FAM135B, STXBP5L, S100A4, B4GALNT3, LSM4, ABCA8, FTH1, RELL2, TTC6, RPL21, GADD45GIP1, CHRNA2, PDE1A, FKBP8, RPS14, RHEB, ANXA6, ATP6V1D, RANBP17, RASD1, DDX24, CYP26B1, LYSMD2, RPL29, AKR1B1, TCEAL8, CXCL2, CHST8, UHMK1, OR52A1, SAMSN1, TNFRSF1B, PTMS, NDUFA8, SLC25A6, TAL1, SLCO2B1, SYNPO2, ITGA11, CRHBP, ERBB4, FKBP1B, CSF3R, RGS18, TAGLN, TENM2, KCNT2, KIT, NR4A3, CHN2, TMT1B, UBASH3B, CLU, PTPRR, ATP6AP1, ENPEP, TFAP2D, SMPX, CITED2, KCNS3, CST7, BLNK, DDT, SNCG, DRC2, UBB, RPH3A, FEZF2, LRRC39, CTXN3, STMN1, SLC6A1, SMAD3, LY6H, SLC25A4, DUSP1, EYA4, MTCH1, KCNK13, SORCS3, MED10, RAB3A, IRF8, FCGBP, XKR4, NEXN, PRND, TUBA4A, FXYD7, SPHKAP, RSPO2, CCDC85A, KCTD1, GP1BA, SNX3, TXN, CLEC4E, DCC, LUM, PLPPR1, LDHB, ADARB2, PSMB5, ITGA9, GDA, RPS6, ELOC, CABP7, INA, UQCRB, GABARAPL2, GATA2, ANO2, CES4A, KCTD12, ADAMTS19, FRMPD2, NACA, SLC16A12, UBE2V2, GUK1, VAMP1, CXCL8, PRAG1, HSPA6, EEF1A1, LY86, RTL8C, PAM, UQCRFS1, ADAM33, TUBB, HBB, TWIST1, HAMP, TMEM150C, SATB2, TOMM7, TAFA4, ZNF208, ARC, MAP1LC3A, NEUROD6, RAB3C, BAIAP3, CA3, CMAS, ICOS, FGF13, POP7, SYN3, STX1A, SLC22A3, DYNLL1, C19orf53, CD36, ATP10A, CA4, TTR, RGS6, MMRN1, SLN, CD24, SEC24D, THSD7B, HSPA1A, GHITM, GFRA1, PRRX1, NPAS4, CNTN5, TUBB4B, TLE4, ACVR1C, PPP1R3C, STC1, OPN3, RAPH1, POMP, RNF144B, SEMA3E, FHL5, PDGFD, RPL15, CNR1, KCNH1, GABRA5, TSPAN7, HS6ST2, SERPINE1, CXCL3, SNRNP25, ARHGDIG, CXCL10, SEMA3C, LAMA4, ZMAT4, CALY, ALX1, SAMD4A, PLEK, TBX15, PPARGC1A, SHISA3, NMU, HLA-DQA1, CCN1, RPL14, KLRC1, PITHD1, ANKRD30B, ENO1, UBC, TXK, IPCEF1, CDH13, ACTG1, SAP18, EYS, APOO, CHST1, MCHR2, TINAGL1, PTPN14, POU6F2, ATP5MK, PEAR1, GSG1L, LYL1, LRTM1, MPZL2, TRABD2A, CYC1, RTN1, HLA-A, HPCA, FHIP1A, IQGAP2, NLRP1, TMSB4X, COX7B, PLEKHH2, DUSP6, LAPTM5, NAGPA, NDN, HES1, SNTB1, ENTPD3, F13A1, TENT5A, SNCA, FER1L6, RPL34, RASGRF2, PLCE1, A2M, SOX5, TRIM22, NXPH3, SEMA5B, TCEAL5, ATP5F1A, SNCAIP, OCA2, HTR2C, PCP2, UQCR10, PDZD2, PARK7, NHS, SFRP1, CLMP, RPL13, KRT17, TMEM255A, ATRNL1, NR2F2, VDAC1, NPTX1, FABP3, EIF1B, CEMIP, HS6ST3, RAC1, SH3RF2, PRKAG2, ABRACL, CLCF1, AKAP13, MRFAP1, GPX4, SNED1, MPP7, RTN4RL1, RASGEF1C, STXBP1, MATN1, ROBO2, FBN2, IKZF1, DNAJA1, ERC2, H2BC18, ACTB, IGF1, BEX2, RAP1GAP2, SYK, LRRC53, BEX3, ALDH1A1, GALNTL6, CRIM1, ATP1A1, AHSP, RPL35A, MOG, RPRML, TM4SF1, FAP, SLC4A4, NDUFB9, PHACTR1, SNTB2, BRINP2, ROBO1, VSTM2A, KCNH7, ATP8B4, PRXL2A, HHAT, RGS16, COXFA4, PCBD1, SDR42E1, PPARG, PALMD, GABARAPL1, ATP2C2, SLC5A8, SLC39A10, NT5DC3, DGKD, RPL10, COX7A1, OSBPL10, VEGFA, RPS2, GNG3, INHBA, CCNI, MLIP, CCDC85B, MDFIC, RPS4X, PTPN20, HTR2A, SPARCL1, SLIT3, CD59, TAGLN3, CYBA, RPSA, RPL27, LGALS1, FILIP1, MAF, ATP6V1H, OLR1, CCN2, TYR, HRH1, CD14, LAMTOR5, ISLR, GABRQ, C1QTNF4, WIF1, LRMDA, KIF26B, DLX1, FOXP2, LPCAT2, ETS2, ITGA2, SLC26A4, SUB1, SLA, ALDH1A2, TYROBP, IL1RAPL2, TIPE3, LDB2, PDHB, CCT7, PRR16, NLGN4Y, TRIM36, RPL31, ATP5IF1, BCAP31, MGLL, KRT13, PAWR, LRATD1, TRIM55, ACTN1, NUDT4, ATP6V1E1, TSHZ3, NRAP, OLFM1, STXBP6, ATP6V0D2, HOXD10, ZSCAN31, SCOC, NPTXR, IL1B, ARHGAP15, RBMS3, FYB1, PCDH8, CHMP3, THBS1, RPL7, NDST4, GABRD, CCK, LRRC38, TNNT2, PKP2, PALD1, TMEM196, CLDN10, PAX3, COX7C, GRIK1, KLRF1, SPTLC3, NIPAL2, NFE2, LY96, HTR3A, GNG11, KIRREL1, SAT1, COL12A1, MAN1A1, IFNG, TPT1, RFTN1, LY6E, ARHGAP25, MRC1, OR1N2, RPP25, RGS10, TMA7, RACK1, BTF3, SSTR2, RASSF6, ICAM2, LDHA, SH2D1B, NDUFB2, CALB2, PCDH11X, DYNLRB1, TESPA1, FSTL5, LAMA3, AOAH, PLEKHA5, CRH, TRPC6, FSTL4, WSB2, SYT6, PLCB4, C2orf80, S100A11, HCST, CISD1, CEMIP2, EGR3, C7, ADTRP, SCN9A, NEFH, AK5, CD69, ATP6AP2, AP1S2, THY1, GPRIN3, NYAP2, PROX1, RHBDF2, HOMER1, COX6C, AP2S1, CNRIP1, KMO, H2AZ1, PCK1, SKP1, LAGE3, CPED1, TPK1, DNASE1L3, SCG2, PPIA, CDHR3, DPEP3, FCGR1A, PRDX5, S100A8, PGRMC1, SAMD3, CCND1, COX6B1, STPG3, SDK2, PRELID2, MRAP2, NRN1, RXFP2, EGFL6, KCNK2, OPRM1, C22orf42, SLIT2, NECAB1, MLLT11, VWC2, BNIP3, SLCO2A1, CDH18, RPL32, ST8SIA6, CACNA2D3, CPNE4, UQCRQ, ADAMTS3, NAP1L5, CCDC39, FPR3, SVEP1, TMEM163, HSPA8, ATP5PB, PCP4L1, PNOC, SCN3B, ELAVL2, FLT1, MOAP1, COPS9, FGD2, CPNE5, ZFPM2, ATP1B2, AMOTL1, CD53, FCER1G, PRKCH, SMIM24, ANXA2, RABAC1, TTC34, DNAH14, SCGN, HMGCS1, S100Z, RGS4, SPDYE5, PSMD7, SOD1, ATP8B1, TCEAL4, YWHAH, CRABP1, UQCRHL, CAMKK2, COBLL1, RPL3, NRIP3, TH, EZR, R3HDM1, SPAG17, CD86, PTPRM, NCALD, ARL17B, ETV1, BCAN, BARX1, LAMP5, C8orf34, DLX5, MSMO1, AURKAIP1, SFRP2, YWHAB, CCDC3, CLTB, SCGB1D2, TRPC3, CXCR4, PKD2L1, MID1IP1, FLI1, PCDH11Y, ACRBP, PDE10A, PCMT1, NGEF, CDH9, TMEM59L, SLC17A6, CHGA, HLA-DRB1, GPR63, STAT4, ATP5MC1, ARF5, SLC30A3, GRIN3A, LILRA4, STPG2, TMTC1, MRPS21, HOXC4, PROK1, SLC25A5, LRRC2, CALM1, UTY, ALAS2, BICC1, HTR4, RPS13, SFMBT2, GRM7, ONECUT2, CDH10, DGKB, HINT1, SHOX2, NPM1, MAML3, RUNX1, CTAG2, VWC2L, ARL15, ADCY8, LPL, BASP1, DGKG, WDR64, DPP10, TAC3, GUCY1A1, HCFC1R1, RASEF, TMEM14A, RPS27A, LAIR2, HLA-DRA, LYPD6B, CNTNAP3B, PWWP3B, EFNA5, SYT4, EOMES, RUNX3, CD40LG, SLC24A4, VWF, CALN1, NPFFR2, NPY, PRELID1, IGFBP5, SST, FOXF1, ZNF385B, CRACDL, SYT2, ACTN2, RPS25, ATP2B1, C1QL1, OPTN, FAT3, KLHL29, AKR1B10, ANKRD55, LPAR4, FOXC2, COX7A2L, CSGALNACT1, PHF21B, ART3, CRISPLD1, ATP6V0B, SNN, PHACTR2, KLHDC3, UBE2QL1, RPRM, LGI2, CSF2RA, WNT16, ARHGAP6, CTNNA2, EML6, SNRPD2, KALRN, COX5A, SELENOW, RALYL, PDLIM1, TCEAL7, ID2, RRAGA, VIM, PTCHD4, CD63, RBM20, CUTA, FMN1, NPNT, OXR1, KLK1, ZFHX3, PRF1, PINK1, BCL2A1, CHGB, PLAGL1, PTGER3, PTPRB, TMEM108, NDUFAB1, MGST3, NPAS1, NKG7, FGFBP2, USP9Y, DOK6, PHLDA2, GPR149, RAB37, SERPINI1, PNMA8A, BHMT, FOCAD, MSR1, KCNV1, HPCAL1, NDUFS3, NELL1, PCSK1, COX5B, BRK1, PIK3C2G, FAM3C, POLR2L, TOX3, SOSTDC1, RBPJL, OPN4, HSP90AB1, GALNT5, BNC2, ACOT7, COL25A1, PKHD1L1, SP8, BEX5, PPP1R1C, SV2C, BIN2, AEBP1, PTGIR, CFAP161, ARL4A, DES, KCNIP4, RAMP2, TTC9B, SORBS2, NDUFS5, PTPRK, FNBP1L, KCNAB1, TUBB2A, CDH6, CFH, NEFL, HAPLN1, FHL2, ADGRL4, RXRG, HCLS1, JAM2, CBLN4, RPS7, P2RY12, GOT1, ELOB, HCRTR2, SVIL, F2R, CA1, ASTN2, TSHZ2, CKMT1A, TF, CEND1, LST1, NACA2, NAP1L2, CA10, KCNN2, NDRG4, NOS1AP, EDNRA, NDUFB10, ATP5MG, GNG4, MS4A1, ARHGAP26, FRMD6, TTC29, CAVIN2, ROR1, PDGFC, SLC35F4, C1QL2, EGR1, SYT10, CDH12, STMN2, SERPINF1, EPHX4, TRH, IGFN1, GSTA1, COA3, RELN, TUBB1, ATP6V1G1, MAML2, RCSD1, CXCL14, HBA1, COX4I1, MYL12B, ERH, PCSK5, SEMA3D, ABCC3, SLC9A9, RPS5, RPS15, AZGP1, CCL8, FHOD3, FRMD3, TGFBI, SCIN, GNLY, TCIM, RPL6, ARHGAP36, SLC11A1, NELL2, DIRAS2, FCGR3A, GAP43, ARHGAP28, RGS1, FIBCD1, PPDPF, AP1S1, BDNF, TMEM160, FMO2, CA11, SLC13A4, SLC25A3, CD7, RAN, GULP1, GABRA1, CXCR1, CYCS, GP9, PDYN, GRM8, ADAMTS12, GAL, BEX1, NEUROD2, SPCS1, PFKM, ATP5MJ, SCAND1, SNTG2, B2M, JPT1, GLI3, PENK, CSF1R, CCL4, FCN1, RPL10A, CARTPT, ZNF366, OSBPL3, S100A6, ATP1B1, ADCYAP1, KCNIP1, GREM2, YJEFN3, ZNF536, CCDC60, COXFA4L2, CXCL1, GLRA3, PRSS33, PTH2R, EIF1, HTR7, RPS4Y1, BAIAP2L2, MDH2, ARL6IP5, FIBP, KCNC2, LGR5, SIDT1, ARHGEF26, PIK3R5, PLCXD3, KIAA0040, ABI3BP, NXPH2, LYPD6, CHCHD10, CRIP2, ADRA1B, VDAC3, FAM153A, COPE, ANKRD33B, HDAC9, NETO2, SYNPR, CCL20, NPTX2, RPL7A, SPRYD3, S100A10, ANXA1, USP43, CHRM5, RPL8, ARL4C, TRMT112, ARPC5L, NAP1L3, RGS12, DGKH, DYNLT3, CCL3, NPSR1, TREM2, LRRC32, CCBE1, CAMLG, BCL11A, SP100, QRFPR, KHDRBS3, DSTN, TFEC, EPHA5, ARHGEF28, CCL4L2, HS3ST4, DKK3, TAGLN2, RPL41, PIP5K1B, NXPH1, PGK1, CACNG3, LMO4, NWD2, PTCRA, B3GAT2, DDR2, MEIS3, GFRA2, SNU13, NRSN1, DIRAS3, B4GAT1, TMEM178B, SSU72, CNTN4, CHRM2, CRYAB, HLA-DRB5, BMPER, NPR3, SCML4, SLC2A5, ISCU, TUBB4A, DCN, MDH1, SV2B, GLIPR1, NDUFA1, PEBP1, NNAT, FBXO2, NDST3, MMD, NEFM, IFI6, NDUFA5, IRAK3, SLC6A20, HSPA1B, BEX4, FREM1, LZTS1, RGS20, ASIC2, TCERG1L, ADAM28, RNF152, DAB1, EIF4A2, EPHA6, LEF1, ZNF749, ATP6V1F, HAPLN4, MARCKS, MSX2, DAPP1, RGS8, COX7A2, TPI1, NSG1, JAKMIP1, CD163, C1QA, SNX10, NREP, PPP4R4, CLEC1B, THSD7A, TUBB2B, PRSS3, RGS5, FABP5, ADAMTS17, SNAI3, TDO2, SCN7A, SH3TC1, BBLN, RUNDC3A, SLC32A1, STK32B, CLDN5, PIEZO2, ATP5F1E, SERPINB9, C11orf87, PCSK1N, MITF, TMEM70, RUNX2, SLC27A6, TIMP1, LMCD1, MKI67, TOM1L1, SOX6, CADPS2, NXPH4, RBM47, DNER, TDRD9

Column: mmc3.xlsx-genes-Unnamed_1; mmc3.xlsx-genes-Unnamed_4
Genes (15): ID3, DAAM2, NCKAP5, IFITM3, PLLP, ACSS1, FGFR3, CD9, FOXC1, PDK4, RGCC, DOCK5, KCNJ10, GJA4, CSRP1

Column: mmc3.xlsx-genes-Excitatory; mmc3.xlsx-genes-Oligodendrocyte; mmc3.xlsx-genes-Unnamed_16
Genes (26): VRK2, MAG, FAM107B, DAAM2, FA2H, CLDN11, KCNH8, PCSK6, PLP1, LPAR1, PALM2AKAP2, RNASE1, COL4A5, SLC5A11, PLLP, BCAS1, MOBP, C10orf90, FRMD4B, CNDP1, ASPA, UGT8, NCKAP5, SELENOP, ST18, ENPP2

Column: mmc3.xlsx-genes-Unnamed_6
Genes (340): NOS1, PTCHD4, EFEMP1, RNASE1, TINAGL1, NKAIN3, TAGLN, CXCR1, PDGFRA, FAM184B, COL4A5, PLLP, HOXD10, DPEP3, EGFR, OLIG2, LHFPL3, HOXC4, ETNPPL, IGFN1, ATP10B, OSBPL3, SELENOP, SP100, CPLX3, AKR1B10, PAPLN, LRTM1, PDE5A, SULF1, EYA4, ADGRV1, FCGR1A, SV2C, PHF21B, TNFRSF1B, SLC24A3, FOXO1, CRLF3, UTRN, TMEM163, CXCL3, GJA1, TRIM55, RBPMS, KRT13, DISC1, SHOX2, CXCL1, ST8SIA4, MGAT4C, PCDH11Y, STON2, CAVIN2, ABI3BP, SHISA6, SVOP, GZMH, PAPSS2, JAKMIP1, CCN2, SRPX2, COL9A1, CD7, RFX4, SLC1A3, PRF1, FERMT1, ALDH1L1, RASGRP1, SYK, MERTK, KIT, FIBCD1, FHL5, CD40LG, FBXL7, ENTREP1, CGNL1, PLPP4, APCDD1, SPHKAP, PTGS2, CCL20, FRMD4B, ATP1A2, EMX2, PALM2AKAP2, ANKRD55, IKZF1, MKI67, EPS8, LST1, BCAS1, SLC7A11, HS3ST5, AQP4, ALX1, ADGRG1, ENPP2, PDGFRB, KANK4, CSF3R, JAM2, PDGFC, MLC1, GATA2, GRIK1, CSF3, ATP13A4, SLC1A2, TAC3, EYA1, C1QA, TNR, SLC5A11, PROX1, SLC7A2, RANBP3L, RYR3, PTCRA, CSF1R, VEGFA, MCUB, DAAM2, GPR37L1, GRAMD2B, MYLK, ZFP36L1, LRRC3B, ENTPD1, IGFBP7, VRK2, LRRC32, PID1, SMOC1, TPBG, SOST, IL1B, PCDH15, ABCB1, S100A11, VCAN, DDR2, PCK1, SLC27A6, B3GLCT, PRDM16, SVEP1, OLIG1, EBF1, PHACTR2, CHST9, PTPRZ1, COL20A1, RAB31, SLC22A3, FCER1G, CTAG2, LAPTM5, TSHZ3, MET, FA2H, FOXF1, MOBP, ACSS3, PKP2, TTR, IFITM2, CCL8, ITGA2, CXCL14, KLRF1, CXCL10, PIEZO2, TAFA4, ZCCHC24, CFH, CACNG4, SORCS3, EPAS1, ID1, BCL6, APOE, PALD1, TFEC, ARHGAP6, C10orf90, COLEC12, WIF1, SIX3, NPSR1, TRPC3, PCSK6, SLC14A1, BARX1, SH3TC1, SLCO1C1, CDC50B, SHISAL2B, MSX2, MAML3, PDE3A, NFE2, SDK2, MAML2, MYCT1, KCNH8, KCNT2, ANKRD33B, THSD7B, ACVR1C, EPHA7, NXPH2, PRND, PRRX1, ADARB2, KIRREL1, JUNB, PAWR, MPZL2, CLDN10, PEAR1, CRISPLD2, ASPA, ARHGEF26, ACSBG1, SLC39A12, TNS3, IZUMO3, VWC2L, SCGB1D2, GP9, CNDP1, CLCF1, ADAM28, FGF13, ITGA8, ST6GAL1, ERG, FAM107B, PAMR1, FILIP1L, RELN, SPON1, LUM, AHSP, TOM1L1, MEGF11, RERG, PIK3R5, PRR16, HIP1, FGD2, COL11A1, GNA14, SOX6, LYN, CCDC60, COL25A1, GRIK3, RHBDF2, CSPG4, PLPPR1, BCL11B, ATP2C2, FREM1, EGR1, VIM, OPN3, RBM47, CALB2, CSF2RA, ST18, SNAI3, THSD7A, NCKAP5, PARD3B, ICAM2, LPAR4, SPDYE3, NETO2, NHSL1, SDC4, IRAG1, GJB2, ARHGAP15, PCP2, GRIN3A, TWIST1, CLDN11, ICOS, GJB6, BNC2, CMTM8, CA1, FYB1, TREM2, SNTG2, GPNMB, TUBB2B, LPAR1, LY86, MAG, SULT1E1, FLI1, IGF2, EOMES, DHFR, AEBP1, IL17RB, FZD10, SLCO2B1, F3, BLNK, P2RY12, UGT8, SH3GL2, GFAP, PTPN20, GPC5, ADAM33, DACH1, UST, ITPKB, NPAS1, ADAMTS9, LUZP2, VCAM1, PLP1, CCL3, PAM, CLDN5, IFNG, A2M, CHODL, C8orf34, ARHGAP24, MOG, PDGFD

Column: mmc3.xlsx-genes-Microglia
Genes (212): TRIM55, OCA2, LAMP5, SP100, RCSD1, CXCL3, FGD2, GP9, ADARB2, LRTM1, CSF2RA, EYA4, TREM2, CXCL10, C7, EGR1, CTAG2, CHRM5, OPN3, TLE4, PKP2, MOG, ITGA2, CAVIN2, GRIK1, CA4, FNBP1L, ICOS, SOX6, IKZF1, COXFA4L2, IRAK3, TNFRSF1B, FREM1, JAM2, RELN, KCNIP2, RGS10, GZMH, CLCF1, TAFA4, GNG11, SDR42E1, TAGLN, LAPTM5, IL1B, FZD10, NETO2, ICAM2, PRND, LUM, ADAM28, KRT13, JAKMIP1, ANKRD30B, BNC2, LYPD6B, PRR16, SLC27A6, FRMD3, LRRC2, TTR, CXCL14, CALN1, CPED1, SNCAIP, ARHGAP28, ENTPD3, HTR3A, PHF21B, AK5, CD7, TMEM163, DDR2, FOXF1, ITGA11, ATP10A, BLNK, THSD7A, CCL4L2, FCGR1A, PTCRA, PCDH11Y, UNC13C, SCGB1D2, MYCT1, CD86, CSF1R, ACVR1C, NPY, CXCL1, ANKRD55, RBM47, MAML2, RNF152, SLCO2B1, TDRD9, SYK, NKX2-1, HOXD10, SAMD4A, CPLX3, AEBP1, SLC26A4, PIK3R5, DOK6, PAWR, LST1, HLA-DRA, BARX1, ABI3BP, SPTLC3, OPN4, LRRC32, VWC2L, CALB2, SCN7A, PIEZO2, SEMA3E, CXCR1, EOMES, TINAGL1, MKI67, GPR63, VIM, TRIM22, PROX1, CSF3R, THSD7B, C1QA, P2RY12, RANBP17, KCNK13, COBLL1, FSTL5, KLRF1, CLDN10, ALX1, KIF26B, FCER1G, TRPC3, IFNG, CFH, SLC2A5, F13A1, FLI1, TAC3, PDGFD, IL1RAPL2, ARHGAP15, FYB1, DAPP1, ARHGEF26, TWIST1, GATA2, MAML3, CRLF3, VEGFA, SH3TC1, SPHKAP, NGEF, HOXC4, NFE2, PCK1, KMO, NPSR1, MPZL2, ABCA8, TDO2, CCL8, TUBB2B, KIT, WIF1, NXPH2, LY86, TOM1L1, RGS1, CCN2, ATP2B1, SV2C, A2M, PDGFC, ANKRD33B, KCNT2, BCL11A, TFEC, SLC22A3, MSX2, C8orf34, AKR1B10, SHOX2, SCN9A, COL25A1, PCP2, MDFIC, DPEP3, PPP1R3C, EDNRA, RASEF, NNAT, NPAS1, AHSP, CLDN5, CD40LG, RHBDF2, FCGR3A, FHL5, PRF1, FGF13, PEAR1, CCL3, TSHZ2

Column: mmc3.xlsx-genes-Unnamed_9
Genes (28): IFITM3, BCAS1, ANLN, SPP1, RGCC, ID3, FOLH1, KCNJ10, GJA4, ACSS1, OPALIN, ERMN, FOXC1, PPP1R14A, CA2, PLLP, SCD, CNP, CD9, CSRP1, DOCK5, NCKAP5, FGFR3, PDK4, DAAM2, SLCO1A2, TMEM144, MAL

Column: mmc3.xlsx-genes-Unnamed_10
Genes (19): DOCK5, SPP1, CSRP1, ERMN, FOLH1, KCNJ10, MAL, VSIG4, CD9, SLCO1A2, RGCC, OPALIN, PPP1R14A, PDK4, SCD, CA2, TMEM144, ANLN, CNP

Column: mmc3.xlsx-genes-Unnamed_11
Genes (314): RBM47, PCDH15, TAGLN, SLCO1C1, PROX1, TREM2, SHOX2, TOM1L1, KLRF1, EFEMP1, CRLF3, RFX4, NPAS1, ADAM33, PTCRA, ZFP36L1, COL25A1, CHODL, PIK3R5, IL1B, TAC3, HS3ST5, TPBG, ATP10B, CLDN5, MGAT4C, PHF21B, PHACTR2, PRRX1, SDC4, KIT, FOXO1, OLIG2, THSD7A, ACSBG1, DPEP3, PAWR, FAM184B, ITPKB, NPSR1, CSF3R, SLC27A6, GATA2, ERG, CPLX3, JAKMIP1, FGD2, NHSL1, RASGRP1, CDC50B, PAPSS2, PTGS2, F3, CCN2, GJB6, RELN, ADGRV1, SCGB1D2, GRIK3, PRDM16, COLEC12, EGFR, PAPLN, ACSS3, KANK4, CSF2RA, ETNPPL, SVOP, APOE, SMOC1, ENTPD1, P2RY12, VCAN, LUZP2, ALDH1L1, MAML3, LST1, JAM2, FBXL7, IL17RB, SPDYE3, EGR1, IFNG, NFE2, CCDC60, PTCHD4, CSPG4, GFAP, FILIP1L, EBF1, GNA14, ICAM2, PARD3B, FERMT1, MPZL2, SDK2, VWC2L, SULF1, PCP2, ARHGEF26, AQP4, APCDD1, PCDH11Y, GRAMD2B, SLC7A11, FYB1, CMTM8, CFH, LRRC3B, DHFR, TNFRSF1B, ADARB2, PDE3A, SLC7A2, SLC14A1, AHSP, EMX2, TRPC3, CXCL3, ATP13A4, PTPRZ1, VIM, SH3TC1, SYK, GJB2, SLC1A2, SHISA6, CCL20, PDGFC, ARHGAP15, CXCR1, CTAG2, SPON1, CSF1R, SHISAL2B, SLCO2B1, GPNMB, PEAR1, TAFA4, MERTK, DDR2, ARHGAP24, TTR, PDGFD, BARX1, TMEM163, CHST9, PIEZO2, SNAI3, CCL3, MEGF11, LYN, STON2, LPAR4, BNC2, LY86, ICOS, CALB2, MAML2, CGNL1, IFITM2, PLPPR1, CD7, CCL8, BCL6, FGF13, ENTREP1, SH3GL2, SLC22A3, ALX1, ID1, SRPX2, C8orf34, PTPN20, PRR16, FCER1G, LUM, CSF3, EYA4, A2M, PDGFRA, HOXD10, KCNT2, FREM1, SULT1E1, S100A11, PKP2, TNR, COL9A1, FIBCD1, EOMES, ITGA2, PRF1, NXPH2, OLIG1, FHL5, SLC1A3, IRAG1, OSBPL3, LHFPL3, MCUB, ITGA8, GZMH, SOST, CACNG4, COL20A1, MKI67, NETO2, SVEP1, CA1, IGF2, WIF1, MSX2, UST, VCAM1, TRIM55, KRT13, FZD10, SPHKAP, SNTG2, LRTM1, PLPP4, CD40LG, OPN3, AEBP1, GPC5, PRND, NOS1, CRISPLD2, DISC1, CLCF1, FLI1, PCK1, ARHGAP6, IGFN1, PALD1, MOG, RERG, PID1, MET, AKR1B10, PAM, VEGFA, BLNK, PDE5A, ABCB1, CXCL10, GPR37L1, IZUMO3, C1QA, THSD7B, TINAGL1, EYA1, TWIST1, CXCL14, MLC1, RANBP3L, RYR3, KIRREL1, SORCS3, TUBB2B, FCGR1A, NKAIN3, JUNB, SIX3, ACVR1C, RBPMS, B3GLCT, TNS3, FOXF1, COL11A1, IGFBP7, CAVIN2, SV2C, RHBDF2, LAPTM5, UTRN, EPHA7, CLDN10, HIP1, EPAS1, PAMR1, SLC39A12, MYLK, TSHZ3, SOX6, ADAMTS9, GJA1, ABI3BP, ZCCHC24, ADGRG1, ATP2C2, PDGFRB, SLC24A3, TFEC, GP9, BCL11B, GRIK1, DACH1, IKZF1, GRIN3A, ST6GAL1, EPS8, LRRC32, ANKRD55, CXCL1, ANKRD33B, ATP1A2, HOXC4, ST8SIA4, SP100, RAB31, MYCT1, ADAM28

Column: mmc3.xlsx-genes-Unnamed_14; mmc3.xlsx-genes-Unnamed_15
Genes (1677): FILIP1, TWIST1, PLD5, CUX2, RSPO2, MEPE, NPY, HPCA, BICC1, WSB2, FABP3, GAS2L3, S100P, YWHAB, AMOTL1, NIBAN1, RAMP2, NGB, MPP7, ITGA9, DOK6, ENPEP, CLDN10, SYT5, CACNB2, POLR2K, SHOX2, EYS, NGEF, CLTB, BRINP3, KIRREL1, KLHL29, ATP5F1E, MSR1, VCAM1, SHISA3, NFE2, ACVR1C, ARHGAP28, MYO5B, ZBTB7C, TRDN, DPYS, ALK, GPR22, IGF2, ST8SIA6, CDH8, ADGRG1, PRSS33, TCEAL3, HLA-E, KLC1, PHF21B, SGCG, ID1, HTR2C, ACTA2, PWWP3B, KDM5D, SMIM43, UQCRFS1, HS6ST2, CA11, FAM111B, STOM, PTK2B, SYT2, LY86, LHFPL3, TSHZ2, FHIP1A, FEZF2, TMEM70, PPP4R4, RELN, DCSTAMP, CACNA1E, TCIM, DHFR, APOE, MPPED2, UTRN, TOX2, GABRE, RPL27, GPNMB, ATRNL1, GNG2, YWHAG, NOX4, SLC14A1, CHRM5, TNFRSF4, SAMD4A, CAMLG, PTMS, CYBA, C8orf34, SEMA3C, ZFHX3, ROBO1, RBPMS, GAPDH, RFC3, ADAMTS16, PDE3A, SLN, WLS, NEFL, KIF26B, SLC17A8, SH3TC1, CMTM8, SMAD3, SHISA6, CADPS2, FSTL5, CFAP161, PKD2L1, MT1M, TTC39C, DUSP1, UNC13C, ACOT7, PCSK2, PCDH11Y, DCHS2, RGS20, THBS1, SRP14, SLC7A2, FKBP8, TYR, ST6GAL2, PCSK5, GJA5, ATP6V1H, GOT1, DPP10, CHN1, CKMT1A, ZNRF3, SAMSN1, COX7B, BAIAP3, SELP, LRRIQ1, OTOS, TRMT9B, BNC2, TOX, BCAN, VWC2, BMAL2, CCL3, CHRNA2, IL7R, GABARAPL1, RASL11B, KIAA2012, STEAP4, ARHGDIG, ARL4C, NTNG1, MKI67, LRTM1, LGI2, VEGFC, CDH12, PDLIM1, TESC, COL8A1, TIMP2, MMRN1, ADGRV1, HLA-DPA1, RPL41, LAMP5, RPS4X, CES4A, ASIC2, TGFB2, ALDH1L1, CHST1, APOC1, DPEP3, RANBP17, TAFA1, GRIN2C, MAGEH1, IRAK3, PLEK, LSM4, ZFP36L1, CHGB, STAT4, FSTL4, SELENOW, CTXN1, EFEMP1, APLNR, GUCY1A1, GNA14, DPY19L1, RAB3A, MMD, MYL12B, POP7, NACA2, NREP, TCEAL4, CDC50B, TMEM196, CDHR3, NKAIN3, TENM1, LUM, PCP2, CNRIP1, HRH1, CCDC85B, COPS9, BBLN, CAMK2A, PID1, LINGO2, COLEC12, DGKG, LAIR2, SLC25A6, ENO1, FBN2, SNRPD2, RIPOR2, VWC2L, CNTN6, HGF, ADCY8, TAGLN, PIK3R5, ERP29, NDUFS5, ZNF98, PRKG2, CFAP221, GPR63, LYL1, KCTD16, CFH, FLRT3, GP1BA, EGR1, PKP2, GRID2, HBA2, CLEC2L, DES, ISG15, GRM8, SPARCL1, AIF1, CDC14A, NCALD, SKP1, RPL29, INPP4B, POSTN, ANOS1, CDH19, SPHKAP, RTL8C, PEG10, PRLR, ELOC, ID2, HILPDA, ERC2, CD24, CACYBP, PINK1, ENTREP2, SLC44A5, HRK, TRPC5, RHOJ, MPIG6B, HHAT, RPSA, OTOGL, CSF3R, KCNK1, SV2C, A2M, RGS4, B3GALT2, FAM153A, TSPAN13, INPP5D, MNDA, NEUROD2, ITM2C, BHMT, GOLIM4, FOXC2, FAM107A, SLC35F3, RACK1, ATP5PB, ATP5MJ, VIM, GBP2, FNBP1L, CARTPT, SPAG17, AP1S2, CYP1B1, MAMDC2, RASGRF2, KIAA1217, ITGA8, ANKFN1, ZSCAN31, NDST3, NAGPA, CDH9, MLLT11, PIP5K1B, JPT1, HCLS1, NDUFB9, PTGS2, NPNT, MAP1A, SYNPO2, ANXA8L1, PTGIR, ELOB, P2RY13, MDH2, MICAL2, PCK1, SULT1E1, FCN1, SGCZ, SYNPR, SMIM24, SAMD5, FRMD6, HCST, RHBDF2, MSX2, SNCAIP, BEX1, CXCL14, RBMS3, SLC24A3, SATB2, RAB3C, JUN, B3GAT2, IRAG2, KCNQ5, KLHDC3, TUBA4A, CHCHD10, DIRAS2, HTR7, MYH4, ONECUT2, NETO1, FIBCD1, RCSD1, CLSTN2, CXCL1, MAOB, RAB6B, PIK3C2G, LAGE3, F2R, PLXNA4, TTC9B, ALDOA, SEMA3E, RETREG2, LILRA4, BAIAP2, SORCS3, PLCE1, CDH6, CRISPLD1, ZNF366, SUB1, NRAP, RFTN1, TCEAL2, TRPC3, IKZF1, GHR, RBM47, CLEC1B, HGFAC, KRT31, MAFB, DNAH6, CA1, OCA2, THSD7A, KCNQ3, NPR3, HCRTR2, OPN4, CACHD1, B3GALT5, CRLF3, ANGPT1, EFHD2, GJB2, COL26A1, EBF1, MRPS21, LRRC4C, DGKD, DNAJC5G, SPDYE3, MERTK, SULF1, TH, MICOS13, FAP, ADM, KLHL5, ALDH1A2, SST, FAT3, CRH, HLA-DQA1, DNAJA1, EPDR1, CCL20, ARC, NELL2, TPD52L1, NRN1, CA4, CCND1, PXDN, ACTG1, GPC6, NGF, FABP7, BCL11B, PAWR, RGMA, HPSE2, PRKCG, TRPM3, ZNF208, CCDC60, KCNS3, BEX2, COL9A1, C1QL1, TMEM160, CEMIP, PRELP, CRIP2, LZTS1, ANKRD30A, VWA3A, LAMB1, SCN7A, CD7, ANXA1, KCNMB1, OLFM1, JUNB, F3, RPL15, DPP4, H2BC18, RASEF, PRKD1, CARMIL1, FAM163A, PPDPF, KCNIP1, CAMK2D, GNG4, ANKRD33B, NDUFB4, PEA15, TXK, CHCHD2, SCG5, NDUFB11, KCNAB3, KCTD12, IL12RB2, IRF8, KCNN2, FRMPD2, NXPH3, FOCAD, CALB1, NKX2-1, PRF1, RUNX2, LBH, CGNL1, ST6GALNAC5, HSPH1, CCN1, FREM1, GALR1, TUBB4B, PKHD1L1, ATP2C2, BEX4, KCNK2, PCP4L1, TIPE3, ARL15, CSF1R, RPS27A, RPS4Y1, OLFML2B, KRAS, CYCS, CRLF2, TPT1, AQP1, MGAT4C, PALMD, PDHB, KCNK13, SCML4, ADGRL4, CA10, MCTP1, FGFR1, LEF1, SLC22A10, RASSF6, SNRPN, CALCR, PHACTR1, EPHA5, CD44, EGF, EDN1, MRAP2, PGM2L1, CXCL8, IL1RAPL2, CHST11, ADCYAP1, OR1N2, CCL4L2, MAP2K1, GUK1, PRAG1, NMU, FERMT1, ATP5PF, DCLK1, CLMP, FPR3, FYB1, PPP1R1A, TRIM36, ANO2, PLCH1, ACY3, PGK1, TAGLN3, ANGPTL4, CPED1, ATP5IF1, EPHB6, KHDRBS3, KCNC2, IFNG, SLC4A4, TNFRSF11B, ARHGAP25, FOXF1, RPL7, ENTPD3, NEUROD6, GAL, SORCS1, PPP1R1C, COX7A2, HOMER1, CALCRL, KCNB2, SLC2A5, CRYM, CEMIP2, DDR2, PLCB4, NLRP1, EPHA7, EGFL6, TXN, SMPX, TDO2, SMIM29, RXFP1, ART3, CPNE4, THSD4, NDUFA12, ADRA2A, ADAMTS19, PSMB5, CBLN4, ETNPPL, TUBB4A, SLC39A12, ARHGAP29, HLA-DRB1, UBE2QL1, CABP7, FGL1, PRELID2, NOS1AP, EPAS1, RPL35A, NPTX1, PAX3, RPL7A, EGR3, CHI3L1, SEMA5A, CACNG3, CHRNA7, TGFBI, P2RY14, ARPP19, PDGFD, TTC34, SLIT3, IGFBP7, STK32A, MET, ITGA6, DNAH14, TENM3, FKBP1B, GPRIN3, MEGF11, INHBA, IL1B, KCNIP2, ASIC4, DYNLRB1, CCBE1, CD86, ADAM28, HCFC1R1, TIMP3, TUBB1, TAC3, ARHGEF28, OPRK1, TYROBP, RERG, SLA, YJEFN3, CST7, SAT1, TNNT2, NEXN, EID1, PLA2G4A, PDYN, SCN3B, RXRG, DGKH, POU6F2, TENT5A, NR4A2, S100A4, SLC7A11, BTF3, PROK1, ST6GAL1, SYT4, ICOS, PDE7B, TESPA1, RAPH1, KCTD1, CLTA, RIT2, EGR4, GRIN2D, CYC1, USP9Y, GULP1, PTPN20, KIT, LYPD6B, SLC25A3, MCHR2, PLPPR1, SNU13, RPL6, SCG3, FRMD3, DLX5, LAPTM5, TPK1, SOD1, COX5A, HS3ST2, GPR83, SYT13, CTNNA2, GRIK4, SLCO2A1, ASCL1, MREG, RGS1, NOS1, TMEM14A, ABRACL, MPZL2, VIPR2, DNAH7, NXPH2, NPPC, RPP25, ATP5MC1, KCNH7, IGFBP5, GLP2R, C22orf42, TMEM100, CSTB, ATP6V1G1, HAPLN1, CSF3, ATP1B2, DGKB, RHEX, DCC, PRELID1, NPSR1, KCNA1, PFKM, LMO4, QPCT, SEMA6D, GPC5, S100A11, MDFIC, SAP18, SNX10, SYT10, NIPAL2, NRIP3, CXCL10, SSU72, NPTX2, SLC39A10, COX7A2L, TMT1B, RPRM, ATP1A2, SFMBT2, LEPR, TCEAL6, TRIM22, FXYD7, PRRX1, NPTXR, HIF3A, SH3GL2, PCP4, CFL1, ARHGAP26, CDH10, NACA, NRG1, SPTLC3, UTY, SCGN, EZR, SLCO1C1, SH2D1B, ATP10A, ITIH5, TRHDE, PRKAG2, CHST9, SNN, CAVIN2, ACSS3, STXBP1, C11orf87, AFF2, ATP13A4, ADAM33, SLC6A20, CREG2, MAP1LC3A, GP9, CHRM3, GNB4, GLIS3, APLP2, OPRM1, COL3A1, SMOC1, PTH2R, CRHBP, CRABP1, RAP1GAP2, SPON1, BMPER, DYNLT3, GFRA2, TAC1, MALRD1, HTR2A, P2RY12, MCTP2, SORBS2, RPS7, AKR1B1, FGFBP2, FCGR1A, MYL6, ATP5PD, HOPX, OPN3, TM4SF1, LY6H, TMEM163, SNRNP25, MYOM2, MLC1, PRXL2A, RNF152, BMPR1B, STX1A, TMEM40, MT2A, ATP5F1D, GLRA3, ASTN2, DCTN3, ADAD2, RTN4RL1, ITM2B, TRPC6, NSG1, HAMP, SP8, TLL1, TTR, LAMA2, GSTA1, PDGFRA, RYR2, PDE1A, TRABD2A, CNTN3, SCAND1, NDUFS3, QRFPR, ATP6V0D2, COL5A2, C7, FSHR, SCGB1D2, RAB31, PCDH15, PCMT1, COL5A3, LDHA, VDAC3, TMSB4X, UBASH3B, LPAR4, TGM2, SERPINE1, COL21A1, DDAH1, NDUFAB1, MRTFB, COXFA4, SP100, STON2, NDST4, CSF2RA, ANO3, CEP126, GLI3, SEMA3G, EYA4, CD96, CYSLTR1, SLC22A3, FAM184B, KCNH1, SYT6, HSPA8, BMP5, CPNE9, NLGN4Y, C2orf80, DRC2, CALB2, HINT1, CYP26A1, ZFP36, SDR42E1, JAM2, GPR17, CDH18, CCDC39, GABRD, ALX1, R3HDM1, ARHGAP42, TCEAL7, SNAI3, MTCH1, RYR3, SEC16B, CSGALNACT1, NTNG2, PLA2R1, GAP43, GRIP1, PHACTR2, SLIT2, PTHLH, IQGAP2, RXFP2, SEMA3A, CSPG4, TNFRSF1B, GDA, KISS1R, ADAMTSL1, NDUFB10, DAB1, TPBG, CD52, C1QTNF4, EIF1B, KLRC1, PTPRO, ADRA1B, STXBP6, EPHA4, NEU4, CTXN3, STC1, CRACDL, LRRC53, MRFAP1, LYPD6, ADAMTS9, CD53, NOTCH3, CCDC85A, NECAB2, FOXP2, SHROOM3, EPHA3, NRSN1, TMEM233, HES1, LRPAP1, SULF2, NPL, ADGRL2, ERG, NRGN, ARL4A, RPS2, CRACD, COX7A1, S100A8, BDNF, PDZRN4, HSPB1, NPFFR2, ADGRF5, VAV3, LRRC39, USP43, UQCRB, NXPH1, ACTN1, ATP6V0B, BEST3, RPS13, PSMA7, AQP4, SERPINA1, SMYD1, ATP6AP2, ATP1A1, CCNI, CD36, KALRN, CCK, SVIL, COL25A1, LRP2, NT5DC3, EDNRB, CABLES1, ISCU, COL1A1, VGF, TTN, GJB6, UST, ATP5MG, RELL2, CHODL, ALAS2, NDN, PRKCH, CST3, PPARG, PRSS12, FCER1G, SLC17A7, CHST8, TMEM178B, HMOX1, GZMH, RANBP3L, COL24A1, TUBB, NSG2, FMO2, DOCK11, ITGB4, PCDH17, LRRC38, RORB, GRIK1, MYO1B, SERPINB9, MYCT1, COA3, OLR1, SLCO2B1, PAH, ARHGAP15, CLEC7A, CABP1, PRKG1, ANXA6, GJA1, PNCK, SCIN, CNTN4, NDUFA8, IL1RAP, MCC, RUNDC3A, MYBPC1, CRISPLD2, BGN, SYK, MAF, RPL34, NKG7, JAKMIP1, ERBB4, TRH, TMSB10, S100A9, NDUFA1, FGD2, FHL5, SERPINI1, ZNF804B, TCEAL5, FREM2, TRPC4, AEBP1, SLC25A18, WNT16, MYL9, IFI27, NRP1, NPM1, NKAIN4, ABCC3, SAMD3, TLE4, PMAIP1, BST2, KCNIP4, GRIK3, ST8SIA4, COX5B, LGALS1, PAK1, PDGFRB, GALNT5, TDRD9, AURKAIP1, AKR1B10, LYNX1, BRK1, MFAP4, MAN1A1, CDH22, PGRMC1, NDUFB5, GNG11, CD2, SLC35F1, ATP5MC3, BAIAP2L2, CXCL2, MARCKS, LAMA4, PTPN3, FHL2, ENTPD1, TPI1, PLEKHA5, MOAP1, ZMAT4, CD14, GLIPR1, NXPH4, NPAS1, CUTA, TFEC, BASP1, RAB3B, ZNF804A, FCGR3A, LRRC32, PAPSS2, NOTCH2, ADAMTS6, HSPA1B, CDH13, GLRA2, KLHL1, ZNF385B, NHS, NTN4, MATN1, SLC1A2, SHISAL2B, S100Z, YWHAH, ELAVL2, EGFR, SUMO1, CRTAC1, PRDX5, PDP1, AP2S1, LYN, IFI6, AHSP, FLI1, CNTNAP3B, C1QL2, SLC26A4, PSMD7, PHLDB2, TREM2, GALNT14, CHRDL1, PRND, KIAA0040, SEL1L3, SYT17, NPAS4, GADD45GIP1, SCPEP1, ADAMTS3, NEDD9, BCL2A1, PRR16, MYO16, CNR1, OXR1, ARPC5L, TBX15, BEX3, OSBPL3, CACNG4, MCUB, NEFM, FHOD3, NR4A1, PPP1R3C, TMEM59L, GRM7, RPL32, TFPI, ELAVL4, SOST, RASGRP1, HPCAL1, RGS8, GREM2, CFAP299, KLF12, H2AZ1, CD163, GRAMD1C, NUDT4, MMP3, PRDM8, SNTB2, PTPRM, ATP8B4, ETV1, DKK3, VDAC2, SDK1, DIRAS3, RPH3A, STK32B, ADARB2, MLIP, SLC32A1, UNC5D, COL12A1, FOSB, NUPR1, BTNL9, HSP90AB1, SFRP2, APOO, BMP6, MGLL, FABP5, TACR1, ABCB1, FRAS1, LY6E, IQCJ-SCHIP1, FAM13A, TUBB2B, CITED2, SRPK1, SCOC, COBLL1, CLCF1, CPNE5, MITF, SCN1B, NR4A3, RNF144B, SSTR2, ARSJ, POMP, IFI44L, DYNLL1, RBP4, MED10, ARL6IP5, COX6C, ARHGAP18, SDC4, SH3BGRL3, SNCA, KIF5A, ENTREP1, SRPX2, CBLN2, ID4, KLRF1, HBB, SNX3, SPRYD3, RBM20, RGS5, TUBA1B, NNAT, KCNAB1, VSTM2L, IPCEF1, STMN1, RGS16, KCNH5, NELL1, PRDM16, CCDC3, RASD1, BEX5, PTPRT, ARHGAP6, PPIA, CTSW, SLC16A12, ANXA2, PARM1, BRINP2, ZBBX, HTR4, BIN2, BLNK, SH3RF2, CMAS, RGS6, TCERG1L, UHMK1, RPL31, GFAP, SFRP1, EMX2, GPX1, LAMTOR5, ANKRD55, ADTRP, CPLX3, MMD2, SARAF, PTGER3, TNR, CTAG2, COX6B1, IFITM2, NEFH, PCSK1, VDAC1, CNTNAP3, CA3, GNG3, TBX2, ATP6V0E2, CCT7, NHSL1, STPG3, ADRA1A, PTCRA, NAP1L5, FBXO2, VAMP1, HLA-DRA, CCN2, MKX, CKB, FGF13, COL6A2, RHEB, ATP5MK, GABRA5, RGS12, ATP6V1D, ARF5, IGSF21, ENO2, GPX4, PNMA8A, SIDT1, CLEC4E, RAN, CCDC68, ARHGAP36, MYT1, FGF10, NAP1L2, TENM4, EFNA5, BNIP3, DSTN, MS4A1, ATP1B1, NR2F2, ALDH1A1, EYA1, ADH1B, ATP6V1A, RBPJL, TOX3, SLC4A1, PLCXD3, RPL14, MGP, BARX1, SLC15A5, STUM, SLIT1, CALN1, ATP6AP1, FAM135B, SEC24D, FGL2, EOMES, CRIM1, METTL21C, SYN3, GRIN3A, CD69, ZNF749, PCBD1, NDUFA5, DDT, EMP1, RPRML, COL11A1, SOX4, DACH1, NYAP2, GALNTL6, CPLX1, HS3ST4, PITPNC1, KRT13, UBB, SPCS1, ATP2B1, ITGA11, ACRBP, PIN1, UBC, UCHL1, LRATD1, CDCA7, HLA-DRB5, MT1G, LYSMD2, THEMIS, ABCC9, NDRG4, RABAC1, PNOC, ENC1, PMEPA1, SERPINE2, EPHX4, GFRA1, NETO2, LDB2, NUDT14, PDGFC, SLC30A3, RERGL, CPE, TUBB2A, TMEM108, ARHGAP24, HLA-B, PAPLN, OLFM3, WIF1, ERH, CNGB1, SNCG, NWD2, LAMA3, SLC12A8, YAP1, TMEM132D, COX7C, GABRQ, KCNT2, SNTG2, UBE2V2, GPX3, NBPF19, ABI3BP, PCDH18, COX4I1, XKR4, ESRRG, ETS2, LRMDA, THSD7B, LY96, TNS3, RPS3A, RSPO3, MEIS3, NDNF, CHRM2, MAPK4, RAB27B, ZFPM2, EYA2, AGBL1, MFGE8, HDAC9, CYP26B1, POLR2L, RARB, EDNRA, C1QA, UQCRHL, NAPB, UQCRQ, PTPRZ1, B4GAT1, PTGR1, MRC1, SVOP, ATP6V1B2, KMO, PBXIP1, SMYD2, FIBP, CLU, IGFN1, SLC11A1, B3GLCT, GABRG3, FCGBP, ADAMTS17, UQCRH, WDR64, PLSCR4, CLDN5, MEIS2, ACTB, CD40LG, MT1E, SLC24A4, CCL8, FMN1, MGST3, KCNC1, PARD3, TSPAN32, SCN9A, CXCL3, ADIRF, FZD10, TMTC1, LST1, COL20A1, BSN, S100A10, KCNV1, ISLR, PVALB, COL6A3, PRSS3, COL4A2, ADAM23, CHMP3, C19orf53, ATP6V0D1, PALD1, ITPR2, RALYL, GPRC5A, SCG2, SLC35F4, LRRC3B, MGST1, IRAG1, FLT3, OSBPL10, SV2B, SLC6A7, ANKRD30B, SLC27A6, DKK2, RTN1, COXFA4L2, PARK7, SDK2, SEMA3D, PCBP3, SOX5, PTPRB, HS6ST3, TMEM255A, TM2D3, ARHGAP31, SLC25A5, PENK, HECW1, OSTN, PHLDA2, GSG1L, VSIR, CPLX2, LUZP2, RFX4, PPARGC1A, TMA7, CPNE8, PTCHD4, CDYL2, IZUMO3, GABRG1, CAMKK2, PCED1B, PDE10A, VCAN, LRRC2, GPR149, PITHD1, HAPLN4, SEMA5B, KLK1, PEBP1, ATP6V1E1, TSHZ3, PLOD2, HOXD10, BAIAP2L1, SIX3, GABARAPL2, DNER, TTC6, SLC6A1, SLC17A6, SOSTDC1, SLC1A3, STK33, TNC, RHBDD2, HBA1, SOX6, FILIP1L, LRRK1, HOXC4, EXPH5, TFAP2D, PCDH11X, UQCR10, VWF, SLC5A8, RPL10A, CXCR1, ICAM2, EML6, SLC38A11, CCL4, TINAGL1, BCAP31, PAMR1, GATA2, KLF4, PCDH8, GAD2, COL22A1, SNED1, GEM, KRT17, ARHGAP10, IGFBP2, CACNG5, RAC1, RAB37, SERPINF1, IGF1, SAMD9L, GNLY, ARHGEF26, ATP5F1A, FBLN1, PDZD2, CA8, HMGCS1, GRM1, TCEAL8, LYPD1, RRAGA, CACNA2D3
